Paper: PMC12582504
Gene lists read by software from the paper's tables and supplementary files (Rummagene). Names were converted to human gene symbols, whatever the organism studied; row order is not kept.

Column: pgen.1011923.s007.xlsx-Figure_5-Unnamed_2
Genes (21): HBA1, SLC25A5, MEIOC, ACD, SSBP1, ATAD3A, MT-ND1, SLC25A6, TFB1M, TFB2M, POLRMT, RELA, POLG, DSP, HSP90AA1, SMARCA4, LONP1, TFAM, TWNK, H2AZ1, RUVBL1
